Gene lists read by software from the paper's tables and supplementary files (Rummagene). Names were converted to human gene symbols, whatever the organism studied; row order is not kept.

Genes (13): ALKBH5, FTO, HNRNPA2B1, IGF2BP2, METTL14, METTL3, NKAP, VIRMA, WTAP, YTHDC2, YTHDF1, YTHDF2, ZC3H13
Column: ijbsv17p3059.nxml--m6A_regulators
Caption: Table **2**  The relationship between circRNA and HCCTRAPPC6ASMARCA5ASAP1LOC100505933CDR1RPL5METMAT2BFN1ARNT2

Genes (8): ARNT2, ASAP1, FN1, MAT2B, MET, RPL5, SMARCA5, TRAPPC6A
Column: ijbsv17p3059.nxml--Gene_symbol
Caption: Table **2**  The relationship between circRNA and HCCTRAPPC6ASMARCA5ASAP1LOC100505933CDR1RPL5METMAT2BFN1ARNT2

Paper: PMC8375232
